Paper: PMC5854647
Gene lists read by software from the paper's tables and supplementary files (Rummagene). Names were converted to human gene symbols, whatever the organism studied; row order is not kept.

Column: fimmu-09-00452.nxml--Gene_ID
Caption: Before mRNA isolation, tissues were homogenized by using Precellys® CKMix Tissue Homogenizing Kit (Bertin, KT0396**1**)  Sequences of specific primers for detected genes with corresponding accession numberFUT2FUT8IL-10TGF-β3IL-12βIL-1αIL-1βTNF-αCXCL9CXCL10CD80CD86CD40PD-L1
Genes (9): FUT2, CD40, CXCL9, IL10, CD80, CXCL10, CD274, CD86, FUT8
